Paper: PMC10933292
Gene lists read by software from the paper's tables and supplementary files (Rummagene). Names were converted to human gene symbols, whatever the organism studied; row order is not kept.

Column: 41698_2024_529_MOESM2_ESM.xlsx-Sheet2-Unnamed_8
Genes (29): ACTA2, ALDH1A3, ANKRD30A, AR, CD24, CD44, CDH1, EPCAM, ERBB2, ESR1, EZH2, GABRP, ITGA6, KIT, KRT14, KRT15, KRT19, KRT23, KRT5, KRT81, MKI67, MUC1, MYLK, PGR, PROM1, SLPI, SYTL2, TNFRSF11A, TP63

Column: 41698_2024_529_MOESM2_ESM.xlsx-Sheet2-Unnamed_9
Genes (31): ACTA2, ALDH1A3, ANKRD30A, AR, CD24, CD44, CDH1, EPCAM, ERBB2, ESR1, ETFA, EZH2, FLOT2, GABRP, ITGA6, KIT, KRT14, KRT15, KRT19, KRT23, KRT5, KRT81, MKI67, MUC1, MYLK, PGR, PROM1, SLPI, SYTL2, TNFRSF11A, TP63

Column: 41698_2024_529_MOESM2_ESM.xlsx-Sheet3-Sheet_3_The_list_of_300_Chemoresistant_Genes
Genes (279): ABHD14B, ABLIM1, ACADM, ACAT2, ACTN4, AGO3, AIMP2, AKAP19, ANKRD36, ANKS1A, ANO8, ANPEP, APBA1, APEH, APH1A, ARGLU1, ARHGEF35, ARMC10, ARMCX3, ATF5, ATN1, BAG2, BBC3, BCL2L11, BCL2L2-PABPN1, BRINP3, BRPF3, BST2, C1orf115, C1orf21, C1orf226, C6orf120, CA2, CA5B, CACHD1, CALML5, CASP14, CCDC14, CCL28, CCL8, CCNDBP1, CD276, CD302, CDC40, CDC7, CDH5, CDK7, CGNL1, CHDH, CIMIP2A, CLCN3, CLDN8, CLK2, CLSTN1, COBL, COL17A1, COL18A1, COL21A1, COL4A2, COPS4, CPB1, CPOX, CRABP1, CRLF1, CSRNP3, CTDSPL, CTNNBIP1, CX3CR1, DCD, DCP2, DCX, DDAH2, DENND1B, DLG5, DLK1, DMAP1, DPH7, DSTYK, DTNA, DUSP7, E2F5, EEIG1, EFEMP2, EFS, EGF, EGFR, EIF5AL1, EPHB3, EPHX2, EPS8L1, ESAM, ESM1, ESRP2, ESRRA, ETNK1, ETV6, EXOSC8, FADD, FADS2, FAM117B, FAM3B, FAXDC2, FMO2, FOLR1, FUS, GAREM1, GBP2, GDAP1, GDAP2, GGT6, GNB4, GNPTG, GSTA1, H3C14, H3C15, HDAC3, HDAC7, HDHD2, HERC1, HIVEP3, HOXA1, HOXC4, ID1, ID3, IL6ST, INHBA, INTU, IQGAP2, IRF2BPL, IRX1, KBTBD12, KCTD14, KDM2A, KDR, KHSRP, KIAA0930, KIAA1671, KIF16B, KLK11, KRT16, KRT6A, LAMB3, LARP1, LARS1, LDAF1, LETMD1, LOXL2, LPGAT1, LRIG1, LY75, MAD2L1BP, MAP3K1, MAPT, MAVS, MCCC2, MDM4, ME2, MKKS, MPST, MSH3, MSH6, MTURN, MYO5C, MYO9A, N4BP2L2, NAALADL2, NABP1, NAV2, NCALD, NDUFA6, NEDD4L, NEIL3, NES, NFIC, NHSL3, NKAPD1, NLN, NPNT, NUMB, NUP93, OPRPN, OR51B4, PCDHB16, PCYOX1, PFKFB3, PI4KB, PIGH, PLA2R1, PLAC8, PLEKHH1, PLK1, PNRC1, PPFIA2, PPL, PPM1B, PPP1R3B, PPP1R7, PPP3R1, PRMT1, PRODH, PRRC2C, PTCHD1, PTGES2, PTK7, PTPRJ, PXMP4, PYGB, RAB3D, RAF1, RAI1, RBM8A, RFC4, RHOD, RIPPLY3, RNF126, RNF19B, RPL4, RSL1D1, RSPO1, S100A2, S100A7, SACS, SAMD11, SETD6, SF3A1, SHROOM3, SLC11A2, SLC13A2, SLC25A33, SLC28A3, SLC34A2, SLC41A2, SLC5A1, SLC6A8, SMDT1, SORL1, SOX10, SOX18, SP100, SPATA6, SPDYE1, SPDYE5, SPDYE6, SPDYE8, STAT5A, STC1, STRN4, SYNE2, TCF25, TFCP2L1, TGFA, TKT, TMED10, TMEM109, TMEM18, TRIM59, TRIP6, TSHZ2, TTC19, TTL, TXLNG, USP18, VPS25, WDR1, WDR19, WDR36, WDR5B, WIPI1, WWC1, ZBED11, ZFP36L2, ZG16B, ZNF248, ZNF30, ZNF320, ZNF33B, ZNF395, ZNF667, ZNF91

Column: 41698_2024_529_MOESM2_ESM.xlsx-Sheet5-Unnamed_3
Genes (6): FOSL2, SP1, STAT3, TCF7L2, TFAP2A, TFAP2C
